Paper: PMC8747314
Gene lists read by software from the paper's tables and supplementary files (Rummagene). Names were converted to human gene symbols, whatever the organism studied; row order is not kept.

Column: polymers-14-00101.nxml--Runs
Caption: and entrapment efficiency (Y3), for the optimization of the formulations. As shown in the **Table 3**  Design of experiment for the Box–Behnken method with 15 trial runs having actual valuesF1F2F3F4F5F6F7F8F9F10F11F12F13F14F15
Genes (10): ATP5PF, F10, F11, F12, F2, F3, F5, F7, F8, F9
